Gene lists read by software from the paper's tables and supplementary files (Rummagene). Names were converted to human gene symbols, whatever the organism studied; row order is not kept.

Genes (2476): AAAS, AAMDC, AAMP, AARS1, AARS2, AARSD1, AASDHPPT, AASS, ABAT, ABCB10, ABCB7, ABCB8, ABCC1, ABCD3, ABCE1, ABCF1, ABCF2, ABCF3, ABHD14B, ABHD17B, ABI1, ABRACL, ABRAXAS2, ACAA1, ACAA2, ACAD8, ACAD9, ACADM, ACADS, ACADSB, ACADVL, ACAP1, ACAP2, ACAT1, ACAT2, ACBD3, ACIN1, ACLY, ACO1, ACO2, ACOT13, ACOT7, ACOX1, ACP1, ACSF3, ACSL3, ACSL4, ACSS1, ACTG1, ACTL6A, ACTN1, ACTN4, ACTR1A, ACTR2, ACTR3, ADA, ADAM10, ADAR, ADD1, ADI1, ADK, ADPGK, ADPRS, ADRM1, ADSL, ADSS2, AFG2A, AFG3L2, AGA, AGAP2, AGK, AGL, AGO2, AGPAT1, AGPAT5, AGPS, AGTRAP, AHCY, AHCYL1, AHSA1, AIFM1, AIMP1, AIMP2, AIP, AK2, AK3, AK6, AKAP8, AKAP8L, AKR1A1, AKR1B1, AKR7A2, ALDH16A1, ALDH18A1, ALDH3A2, ALDH5A1, ALDH6A1, ALDH9A1, ALDOA, ALDOC, ALG1, ALG8, ALG9, ALYREF, AMFR, AMPD2, ANAPC1, ANAPC2, ANAPC5, ANAPC7, ANKFY1, ANKHD1, ANKRD17, ANKZF1, ANO6, ANP32A, ANXA1, ANXA11, ANXA4, ANXA5, ANXA6, ANXA7, AP1B1, AP1G1, AP1M1, AP1S1, AP1S2, AP2A1, AP2A2, AP2B1, AP2S1, AP3B1, AP3D1, AP3S1, APBB1IP, APEH, APEX1, API5, APIP, APMAP, APOB, APOC3, APOO, APOOL, APPL1, APRT, AQR, ARAP1, ARCN1, ARFGAP3, ARFGEF1, ARFIP1, ARFIP2, ARG1, ARG2, ARHGAP1, ARHGAP15, ARHGAP25, ARHGAP45, ARHGDIA, ARHGDIB, ARHGEF1, ARHGEF2, ARHGEF6, ARID1A, ARID2, ARID3A, ARIH1, ARL2, ARL2BP, ARL6IP5, ARL8B, ARMC1, ARMC10, ARPC2, ARPC3, ARPC4, ARPC5, ARPC5L, ARRB2, ASCC2, ASCC3, ASF1A, ASF1B, ASNS, ASS1, ATAD1, ATG3, ATG4B, ATIC, ATL3, ATP13A1, ATP1A1, ATP1B3, ATP2A2, ATP2A3, ATP5F1A, ATP5F1B, ATP5F1C, ATP5F1D, ATP5ME, ATP5MF, ATP5MK, ATP5PB, ATP5PO, ATP6AP1, ATP6AP2, ATP6V0A1, ATP6V0A2, ATP6V0D1, ATP6V1A, ATP6V1B2, ATP6V1D, ATP6V1E1, ATP6V1F, ATP6V1G1, ATP6V1H, ATPAF2, ATXN10, ATXN2, ATXN2L, ATXN3, AUP1, AZGP1, BAG2, BAG5, BAG6, BAK1, BAX, BCAP31, BCAS2, BCAT1, BCAT2, BCKDHA, BCL11B, BCLAF1, BDH2, BID, BLMH, BLOC1S2, BLVRA, BLVRB, BMAL2, BMS1, BOLA1, BOLA2, BPNT1, BRAT1, BRCC3, BRI3BP, BSG, BTAF1, BUB3, BYSL, BZW2, C11orf98, C12orf43, C12orf57, C8orf33, C9orf78, CA8, CAB39, CACYBP, CAD, CALR, CAMK4, CAND1, CANX, CAP1, CAPG, CAPN1, CAPNS1, CAPZA1, CAPZA2, CAPZB, CARM1, CARMIL2, CARS1, CARS2, CASP2, CAT, CC2D1A, CCAR2, CCDC124, CCDC186, CCDC47, CCDC51, CCDC6, CCDC88C, CCDC97, CCNH, CCNT1, CCT2, CCT3, CCT4, CCT5, CCT6A, CCT7, CCT8, CD1B, CD2, CD247, CD2BP2, CD3D, CD3E, CD99, CDC37, CDC5L, CDC73, CDIPT, CDK1, CDK4, CDK5RAP3, CDK6, CDK7, CDK9, CDKAL1, CDS2, CELF1, CELF2, CEP170, CERS2, CERT1, CFAP20, CFAP298, CHAC2, CHAF1B, CHCHD3, CHD1L, CHD4, CHI3L2, CHMP4B, CHMP6, CHMP7, CHORDC1, CHP1, CHTF8, CHUK, CHURC1, CIAO1, CIAO2A, CIAO2B, CIAPIN1, CIP2A, CIRBP, CISD2, CKAP5, CKMT1A, CLASP1, CLASP2, CLCN7, CLIC1, CLIC4, CLINT1, CLN6, CLNS1A, CLPB, CLPTM1, CLPTM1L, CLPX, CLTA, CLTC, CLUH, CMC1, CMPK1, CMTM6, CNDP2, CNIH4, CNOT1, CNOT3, CNOT7, CNOT9, CNPY2, COASY, COG1, COG5, COG7, COG8, COLGALT1, COMMD1, COMMD3, COMMD4, COMMD9, COPA, COPB1, COPB2, COPE, COPG1, COPG2, COPS2, COPS3, COPS4, COPS5, COPS6, COPS7A, COPS8, CORO1A, CORO1B, CORO1C, CORO7, COTL1, COX11, COX15, COX4I1, COX5A, COX7A2, CPNE1, CPNE3, CPOX, CPSF1, CPSF2, CPSF3, CPSF6, CPSF7, CPT1A, CPT2, CRADD, CRK, CRKL, CRNKL1, CRYL1, CRYZ, CS, CSDE1, CSE1L, CSK, CSNK1A1, CSNK2A2, CSNK2B, CSRP1, CSTB, CSTF1, CSTF3, CTBP1, CTNNBL1, CTPS1, CTSC, CTSD, CUL1, CUL2, CUL3, CUL4A, CUL4B, CUL5, CUTA, CWF19L1, CXCR4, CYB5A, CYB5B, CYB5R1, CYB5R3, CYFIP1, CYFIP2, CYRIB, CYSTM1, DAD1, DAP3, DARS1, DARS2, DBN1, DBNL, DBR1, DCAF7, DCD, DCPS, DCTN1, DCTN2, DCTN3, DCTN4, DCTPP1, DCUN1D5, DCXR, DDB1, DDI2, DDOST, DDRGK1, DDX1, DDX17, DDX20, DDX21, DDX23, DDX24, DDX27, DDX39A, DDX39B, DDX42, DDX46, DDX47, DDX49, DDX5, DDX50, DDX51, DDX56, DDX6, DECR1, DEF6, DEGS1, DEK, DENR, DERA, DERL1, DFFA, DFFB, DGAT1, DGKA, DGKB, DGKE, DHCR24, DHCR7, DHODH, DHPS, DHRS4, DHRS7, DHX15, DHX16, DHX29, DHX36, DHX37, DHX9, DIABLO, DIAPH1, DIAPH2, DIDO1, DIMT1, DIP2B, DIS3, DLAT, DLD, DLST, DMD, DNAAF10, DNAAF5, DNAJA1, DNAJA2, DNAJA3, DNAJB1, DNAJB11, DNAJB12, DNAJB14, DNAJB6, DNAJC11, DNAJC13, DNAJC17, DNAJC2, DNAJC7, DNHD1, DNM1L, DNM2, DNMT1, DNPEP, DNPH1, DOCK2, DOCK7, DOHH, DOK2, DPF2, DPH2, DPH5, DPM1, DPM3, DPP3, DPP9, DPYSL2, DR1, DRG1, DSC1, DSG1, DSP, DST, DTWD2, DTYMK, DUS3L, DUSP3, DUT, DYNC1H1, DYNC1I2, DYNC1LI1, DYNLL1, DYNLL2, ECH1, ECHDC1, ECHS1, ECSIT, EDC3, EDC4, EDF1, EEF1D, EEF1G, EEF2, EFTUD2, EHD1, EHD4, EIF1AD, EIF2A, EIF2B1, EIF2B2, EIF2B3, EIF2B4, EIF2B5, EIF2D, EIF2S1, EIF2S2, EIF3A, EIF3B, EIF3D, EIF3E, EIF3F, EIF3G, EIF3H, EIF3I, EIF3J, EIF3K, EIF3L, EIF3M, EIF4A1, EIF4A3, EIF4B, EIF4EBP2, EIF4G1, EIF4G2, EIF4H, EIF5, EIF5A, EIF5B, EIF6, EIPR1, ELAC2, ELAVL1, ELMO1, ELOB, ELOC, ELP1, ELP2, ELP3, ELP4, EMC1, EMC2, EMC3, EMC4, EMC7, EMC8, EMD, EMG1, ENDOD1, ENO1, ENO2, ENO3, EP400, EPB41, EPB41L2, EPDR1, EPHX2, EPRS1, EPS15L1, ERAP1, ERAP2, ERCC3, ERG28, ERGIC1, ERICH1, ERLIN1, ERO1A, ERP29, ERP44, ESD, ESYT1, ESYT2, ETF1, ETFA, ETFB, ETHE1, ETS1, EVL, EWSR1, EXOC2, EXOC4, EXOC7, EXOC8, EXOSC1, EXOSC10, EXOSC2, EXOSC3, EXOSC4, EXOSC5, EXOSC6, EXOSC9, EZR, FA2H, FABP5, FADS2, FAF1, FAF2, FAH, FAM114A2, FAM216B, FAM241B, FAM3C, FANCI, FAR1, FARSA, FARSB, FASN, FASTKD4, FBXO22, FDFT1, FDPS, FDX1, FECH, FEN1, FERMT3, FH, FHIP2A, FIBP, FIP1L1, FKBP15, FKBP1A, FKBP4, FKBP8, FLAD1, FLII, FLNA, FLNB, FMNL1, FNBP1, FNBP4, FNTA, FOCAD, FRG1, FTH1, FTO, FUBP1, FUBP3, FUS, FXR1, FXYD2, FYB1, G3BP1, G3BP2, G6PD, GAA, GABPA, GADD45GIP1, GAK, GALK1, GALNT2, GAN, GANAB, GAPDH, GAPVD1, GART, GATAD2A, GATAD2B, GATD1, GBE1, GBF1, GBP1, GCDH, GCLC, GCLM, GCN1, GDI1, GDI2, GEMIN4, GEMIN5, GEMIN7, GET3, GET4, GFM1, GFPT1, GFUS, GGACT, GGH, GID8, GIGYF2, GIMAP4, GINS2, GINS3, GINS4, GIPC1, GIT1, GLB1, GLG1, GLIPR2, GLMN, GLO1, GLOD4, GLRX3, GLRX5, GLS, GMDS, GMPPA, GMPPB, GMPR2, GMPS, GNA13, GNAI2, GNAI3, GNAQ, GNAS, GNB1, GNE, GNG2, GNL1, GNL3, GNL3L, GNPDA1, GNPTAB, GNS, GOLGA3, GOLGA7, GOLGB1, GOLT1B, GOPC, GORASP2, GOT1, GOT2, GPAA1, GPATCH1, GPI, GPKOW, GPN1, GPN3, GPS1, GRAP2, GRB2, GRIPAP1, GRK2, GRPEL1, GRSF1, GRWD1, GSK3A, GSK3B, GSR, GSS, GSTM3, GSTO1, GSTP1, GTF2A2, GTF2B, GTF2E1, GTF2F1, GTF2H1, GTF2I, GTF3C1, GTF3C5, GTPBP1, GTPBP3, GUK1, GYPC, H1-10, H4C1, HACD3, HACL2, HADH, HADHA, HADHB, HAGH, HARS1, HARS2, HAT1, HAX1, HBA1, HBB, HBS1L, HCFC1, HCLS1, HDAC1, HDAC2, HDAC3, HDAC6, HDDC2, HDDC3, HDHD5, HDLBP, HEATR1, HEATR3, HEATR5B, HEATR6, HEBP2, HECTD1, HELZ, HERC1, HEXA, HEXB, HGH1, HGS, HIBADH, HIBCH, HIF1AN, HINT1, HINT2, HINT3, HIP1R, HK1, HK2, HLA-A, HLA-B, HLTF, HM13, HMGCS1, HMOX2, HNRNPA0, HNRNPA2B1, HNRNPA3, HNRNPAB, HNRNPC, HNRNPD, HNRNPDL, HNRNPF, HNRNPH1, HNRNPH2, HNRNPH3, HNRNPK, HNRNPL, HNRNPM, HNRNPR, HNRNPU, HNRNPUL1, HNRNPUL2, HOOK3, HP1BP3, HPF1, HPRT1, HS2ST1, HSD17B10, HSD17B11, HSD17B12, HSD17B4, HSDL1, HSDL2, HSP90AA1, HSP90AB1, HSP90B1, HSPA14, HSPA4, HSPA4L, HSPA5, HSPA8, HSPA9, HSPBP1, HSPD1, HSPH1, HTATSF1, HTT, HUWE1, HVCN1, HYOU1, HYPK, IARS1, IARS2, IBA57, IDH1, IDH2, IDH3A, IDH3B, IDI1, IER3IP1, IFI16, IFT25, IGF2BP1, IGF2BP3, IGF2R, IGSF8, IK, IKBKG, IKZF1, IKZF2, ILF2, ILF3, ILK, ILKAP, IMMT, IMP3, IMPA1, IMPDH2, INF2, INTS1, INTS2, INTS3, INTS4, INTS9, IPO11, IPO4, IPO5, IPO7, IPO9, IQGAP1, IQGAP2, IRF2BP1, IRF2BP2, IRGQ, ISCA2, ISG15, ISOC1, ISOC2, IST1, ITCH, ITGA4, ITGB2, ITK, ITPA, IVD, JAGN1, JAM3, JCHAIN, JMJD6, JUP, KARS1, KAT6A, KCMF1, KCNAB2, KCTD12, KDM1A, KDM3B, KDSR, KHDRBS1, KHSRP, KIF11, KIF13B, KIF15, KIF1B, KIF22, KIF2A, KIF2C, KIF5B, KIFBP, KIFC1, KLC1, KLC4, KLHL42, KPNA1, KPNA2, KPNA3, KPNB1, KTI12, KTN1, KYAT3, L2HGDH, LAGE3, LAMP1, LAMTOR1, LAMTOR2, LAMTOR4, LANCL1, LANCL2, LAP3, LARP1, LARP4, LARP4B, LARP7, LARS1, LARS2, LAS1L, LASP1, LBR, LCK, LCLAT1, LCMT1, LCMT2, LCP1, LCP2, LDAH, LDHA, LDHB, LEF1, LEMD2, LETM1, LGALS3BP, LHPP, LIG1, LIG3, LMAN1, LMAN2, LMAN2L, LMNB1, LMNB2, LNPEP, LONP1, LPCAT1, LPCAT3, LPXN, LRBA, LRPPRC, LRRC40, LRRC47, LRRC58, LRRC59, LRRFIP1, LRWD1, LSG1, LSM2, LSM3, LSM5, LSM6, LSM8, LSS, LTA4H, LTF, LUC7L, LUC7L2, LUC7L3, LYPLAL1, LYRM7, LYZ, LZTFL1, M6PR, MACROD1, MAD1L1, MAGED2, MAGOHB, MAGT1, MAN2A1, MAN2B1, MAP1A, MAP1S, MAP2K2, MAP4, MAP4K1, MAP4K4, MAPK1, MAPK14, MAPK3, MAPKAP1, MAPKAPK2, MAPRE1, MARS2, MAT2A, MATR3, MAX, MBD2, MBD3, MBLAC2, MBOAT7, MCAT, MCCC1, MCCC2, MCM2, MCM3, MCM4, MCM5, MCM6, MCM7, MCTS1, MDH1, MDH2, MDN1, ME2, MED1, MED12, MED14, MED16, MED17, MED18, MED20, MED22, MED23, MED24, MED27, MED30, MED4, MESD, METAP1, METTL1, METTL13, METTL14, METTL26, MFGE8, MFN1, MIEN1, MIF, MLEC, MLH1, MLLT11, MMGT1, MMS19, MMUT, MOB4, MOCS3, MOGS, MORF4L1, MOV10, MPC1, MPG, MPLKIP, MPP1, MPV17L2, MRFAP1, MRGBP, MRI1, MRPL1, MRPL10, MRPL11, MRPL12, MRPL13, MRPL14, MRPL15, MRPL19, MRPL22, MRPL23, MRPL27, MRPL3, MRPL37, MRPL38, MRPL4, MRPL43, MRPL44, MRPL49, MRPL58, MRPS11, MRPS14, MRPS16, MRPS18B, MRPS21, MRPS22, MRPS23, MRPS26, MRPS28, MRPS34, MRPS6, MRPS9, MSN, MSTO1, MT-CO2, MT-ND5, MT-ND6, MTA2, MTCH1, MTCH2, MTDH, MTFP1, MTHFD1, MTHFD1L, MTHFD2, MTMR14, MTOR, MTREX, MYADM, MYBBP1A, MYCBP2, MYG1, MYH10, MYH9, MYL6, MYLK, MYO18A, MYO1B, MYO1G, MYO5A, MYO7B, MYOF, MZB1, MZT2B, NAA15, NAA20, NAA25, NACA, NACC1, NADK2, NADSYN1, NAE1, NAGK, NANS, NAP1L1, NAP1L4, NAPA, NAPG, NAPRT, NARS1, NASP, NAT10, NBAS, NBEAL2, NCAPD2, NCAPD3, NCAPG, NCAPG2, NCAPH, NCBP1, NCDN, NCEH1, NCKAP1L, NCLN, NCOA5, NCOR1, NCOR2, NCSTN, NDC1, NDRG1, NDRG3, NDUFA10, NDUFA12, NDUFA13, NDUFA2, NDUFA8, NDUFA9, NDUFAF3, NDUFB1, NDUFB10, NDUFB4, NDUFB7, NDUFB8, NDUFB9, NDUFS1, NDUFS2, NDUFS3, NDUFS7, NDUFV1, NDUFV2, NECAP2, NEDD1, NEK7, NEK9, NELFA, NELFB, NELFCD, NELFE, NF1, NFKBIB, NFS1, NHERF1, NHP2, NIF3L1, NIPBL, NIPSNAP2, NIPSNAP3A, NISCH, NIT1, NIT2, NLE1, NLN, NMT1, NNT, NOB1, NOC2L, NOC4L, NOLC1, NONO, NOP10, NOP56, NOP58, NOP9, NOSIP, NPC1, NPC2, NPEPPS, NPLOC4, NPM1, NPM3, NPTN, NQO2, NR2C2AP, NRAS, NRDC, NSDHL, NSF, NSFL1C, NSMCE1, NSUN2, NSUN5, NT5C2, NTPCR, NUBP2, NUCKS1, NUCLEOLIN, NUDC, NUDCD1, NUDT1, NUDT2, NUDT21, NUDT3, NUDT4, NUDT5, NUDT8, NUFIP2, NUMA1, NUP107, NUP133, NUP153, NUP155, NUP160, NUP188, NUP205, NUP210, NUP214, NUP35, NUP43, NUP54, NUP58, NUP85, NUP93, NUP98, NXF1, NXN, OARD1, OAT, OCIAD2, OGDH, OGFOD1, OGFR, OGT, OLA1, OPA1, OR2Z1, ORC5, OSBP, OSBPL11, OSBPL8, OSBPL9, OSGEP, OSTC, OTUD6B, OXCT1, OXSR1, P3H1, P4HB, PA2G4, PAAF1, PABPC1, PABPN1, PACSIN2, PAF1, PAFAH1B2, PAFAH1B3, PAICS, PAK1, PAPSS1, PARG, PARK7, PARL, PARP1, PARP14, PASK, PATL1, PAXX, PBK, PBRM1, PC, PCBP1, PCBP2, PCF11, PCGF1, PCID2, PCIF1, PCK2, PCMT1, PCNA, PCYOX1, PDAP1, PDCD10, PDCD2, PDCD4, PDCD5, PDCD6, PDCD6IP, PDCL3, PDE12, PDE6D, PDHA1, PDHB, PDIA3, PDIA4, PDIA6, PDK1, PDK3, PDLIM1, PDS5A, PDS5B, PDXK, PDXP, PEBP1, PEF1, PELO, PELP1, PEPD, PES1, PEX11B, PEX16, PEX3, PEX5, PFAS, PFDN1, PFDN2, PFDN4, PFDN6, PFKL, PFKP, PFN1, PFN2, PGAM1, PGAM5, PGD, PGK1, PGLS, PGM1, PGM2, PGP, PGRMC1, PGRMC2, PHB1, PHB2, PHGDH, PI4K2A, PICALM, PIGK, PIGS, PIGU, PIH1D1, PIK3C3, PIK3R1, PIK3R4, PIKFYVE, PIN1, PIN4, PIP4K2A, PIP4K2B, PIP4K2C, PIP4P1, PIP5K1A, PITHD1, PITPNA, PITPNB, PITRM1, PKM, PKN1, PKP1, PLAA, PLCG1, PLEKHF1, PLIN3, PLK1, PLP2, PLPBP, PLS1, PLS3, PM20D2, PML, PMPCA, PMPCB, PMVK, PNKD, PNMA2, PNO1, PNP, PNPLA6, PNPO, PNPT1, POGLUT1, POGZ, POLD1, POLD2, POLDIP2, POLDIP3, POLE3, POLE4, POLR1A, POLR1C, POLR2A, POLR2B, POLR2C, POLR2E, POLR2G, POLR2H, POLR2I, POLR2M, POLR3A, POMP, POP7, POR, PPA1, PPA2, PPAT, PPIA, PPIB, PPID, PPIH, PPIL3, PPM1A, PPM1F, PPM1G, PPME1, PPP1CA, PPP1CB, PPP1CC, PPP1R11, PPP1R14B, PPP1R7, PPP1R8, PPP2R1A, PPP2R1B, PPP2R2A, PPP2R5C, PPP2R5D, PPP2R5E, PPP4C, PPP4R1, PPP4R2, PPP4R3A, PPP4R3B, PPP5C, PPP6C, PPP6R1, PPP6R3, PPT1, PPWD1, PRAF2, PRDX1, PRDX2, PRDX3, PRDX4, PRDX5, PRDX6, PREP, PRIM2, PRKAA1, PRKAG1, PRKAR1A, PRKAR2A, PRKCA, PRKCB, PRKCSH, PRKDC, PRMT1, PRMT7, PRORP, PRPF19, PRPF3, PRPF31, PRPF4, PRPF6, PRPF8, PRPS2, PRPSAP1, PRPSAP2, PRR4, PRRC2A, PRRC2C, PRXL2A, PSAT1, PSMA1, PSMA2, PSMA3, PSMA4, PSMA5, PSMA6, PSMA7, PSMB1, PSMB10, PSMB2, PSMB3, PSMB4, PSMB5, PSMB6, PSMB7, PSMB8, PSMB9, PSMC1, PSMC2, PSMC3, PSMC4, PSMC5, PSMC6, PSMD1, PSMD10, PSMD11, PSMD12, PSMD13, PSMD14, PSMD2, PSMD3, PSMD4, PSMD5, PSMD6, PSMD7, PSMD8, PSMD9, PSME2, PSME3, PSME3IP1, PSME4, PSMF1, PSMG2, PSMG3, PSMG4, PSPC1, PSPH, PTBP1, PTCD3, PTDSS1, PTER, PTGES2, PTMA, PTP4A2, PTPA, PTPMT1, PTPN1, PTPN11, PTPN2, PTPN23, PTPN6, PTPN7, PTPRC, PTPRCAP, PTRH2, PTRHD1, PUF60, PURA, PURB, PUS1, PUS7, PWP2, PXK, PXMP2, PYCR2, PYCR3, PYGB, QDPR, QKI, QRICH1, QSOX2, QTRT1, QTRT2, RAB10, RAB11B, RAB14, RAB18, RAB21, RAB2B, RAB4B, RAB5A, RAB5B, RAB5C, RAB6A, RAB7A, RAB8A, RAB8B, RABIF, RACK1, RAD21, RAD23B, RAD50, RAD51C, RAD54L2, RAD9A, RAE1, RAN, RANBP2, RANBP3, RANGAP1, RANGRF, RAP1GDS1, RAP2B, RAPGEF6, RARS1, RASAL3, RAVER1, RB1, RBBP4, RBBP5, RBBP7, RBM10, RBM12, RBM14, RBM17, RBM22, RBM25, RBM26, RBM3, RBM39, RBM8A, RCC1, RCC2, RCL1, RCN1, RCN2, RCOR1, RCSD1, RDH11, RDH14, RECQL, REL, RELA, RETREG3, REXO2, RFC1, RFC2, RFC3, RFC4, RFC5, RFT1, RGS10, RHOA, RHOC, RHOG, RHOT1, RIC8A, RIF1, RIMOC1, RIOK1, RIOX2, RMDN3, RMI2, RNASEH2A, RNASEH2B, RNASEH2C, RNF181, RNF20, RNF213, RNF5, RNH1, RNMT, RNPEP, RO60, ROCK2, RPA1, RPA2, RPA3, RPAP1, RPAP3, RPIA, RPL10A, RPL12, RPL13, RPL13A, RPL14, RPL15, RPL18, RPL19, RPL21, RPL22, RPL22L1, RPL23, RPL27, RPL27A, RPL3, RPL30, RPL31, RPL36, RPL5, RPL6, RPL7, RPL8, RPL9, RPN1, RPN2, RPP14, RPP30, RPRD1B, RPRD2, RPS10, RPS11, RPS12, RPS13, RPS14, RPS15, RPS15A, RPS16, RPS18, RPS19, RPS19BP1, RPS20, RPS21, RPS24, RPS25, RPS28, RPS3, RPS3A, RPS5, RPS6, RPS6KA1, RPS6KA3, RPS7, RPS8, RPS9, RPSA, RPTOR, RRBP1, RRM1, RRM2, RRP1, RRP12, RSRC2, RTCA, RTCB, RTF1, RTN3, RTRAF, RUNX1, RUVBL1, RUVBL2, SAAL1, SACM1L, SAE1, SAMD9, SAP18, SARNP, SARS2, SART1, SASH3, SATB1, SBDS, SBNO1, SBSN, SCAI, SCAMP2, SCAMP3, SCCPDH, SCFD1, SCLY, SCRN1, SCYL2, SDHA, SDHB, SDR39U1, SEC11A, SEC13, SEC22B, SEC23A, SEC23B, SEC23IP, SEC24A, SEC24B, SEC24C, SEC31A, SEC61A1, SEC61B, SEC61G, SEC63, SEH1L, SEL1L, SELENOK, SELENOT, SENP3, SEPHS1, SERBP1, SERPINB12, SERPINB3, SERPINH1, SETD1A, SETD3, SF1, SF3A1, SF3A2, SF3A3, SF3B1, SF3B2, SF3B3, SF3B6, SFPQ, SFT2D1, SFXN1, SFXN3, SFXN4, SGK1, SGTA, SH2D1A, SH3BGRL, SH3BGRL3, SH3GLB1, SH3GLB2, SHKBP1, SHMT1, SHMT2, SHOC2, SHTN1, SIN3A, SIRT5, SIT1, SIVA1, SLA, SLC16A1, SLC1A4, SLC1A5, SLC25A10, SLC25A11, SLC25A12, SLC25A17, SLC25A20, SLC25A24, SLC25A3, SLC27A4, SLC2A1, SLC35A4, SLC35B2, SLC35E1, SLC35F2, SLC3A2, SLC44A1, SLC4A1AP, SLC4A7, SLC75A1, SLC7A1, SLC7A5, SLIRP, SLK, SMARCA4, SMARCB1, SMARCC1, SMARCC2, SMARCD2, SMARCE1, SMC1A, SMC2, SMC3, SMC4, SMCHD1, SMG1, SMIM7, SMPD4, SMU1, SMYD5, SNAP23, SNAPIN, SND1, SNF8, SNRNP200, SNRNP40, SNRNP70, SNRPA, SNRPA1, SNRPB2, SNRPD1, SNRPD2, SNRPD3, SNRPE, SNRPF, SNU13, SNW1, SNX1, SNX12, SNX17, SNX2, SNX27, SNX3, SNX5, SNX6, SNX8, SNX9, SOAT1, SON, SORD, SORT1, SPAG9, SPC24, SPC25, SPCS2, SPCS3, SPN, SPR, SPTAN1, SPTBN1, SPTLC1, SPTLC2, SQOR, SREK1, SRI, SRM, SRP14, SRP19, SRP54, SRP68, SRP72, SRPK1, SRPRB, SRRM2, SRRT, SRSF1, SRSF11, SRSF2, SRSF3, SRSF6, SRSF7, SRXN1, SSB, SSBP1, SSR1, SSR3, SSR4, SSRP1, SSU72, STAG2, STAT1, STIM1, STIP1, STK26, STK31, STMN1, STOM, STOML2, STRAP, STRN, STRN3, STT3A, STT3B, STUB1, STX12, STX18, STX4, STX5, STX7, STXBP1, STXBP2, SUB1, SUCLA2, SUCLG2, SUGT1, SUMF2, SUN2, SUPT16H, SUPT5H, SUPT6H, SUPV3L1, SURF4, SV2A, SWAP70, SYMPK, SYNCRIP, SYNE2, SYNGR2, SYNJ2BP, SYPL1, TAB1, TAF8, TAGLN2, TAL1, TALDO1, TAP1, TAP2, TARBP1, TARDBP, TARS1, TARS2, TBC1D13, TBC1D15, TBC1D4, TBC1D5, TBC1D9B, TBCA, TBCB, TBCD, TBCE, TBK1, TBL1XR1, TBL3, TBPL1, TCAF1, TCEA1, TCERG1, TCOF1, TCP1, TDP1, TDRKH, TECR, TELO2, TERF2IP, TEX10, TEX264, TFAM, TFG, TFIP11, TFRC, TGM1, TGM3, THEMIS, THNSL1, THOC1, THOC2, THOC3, THOC5, THOC6, THOC7, THOP1, THRAP3, THUMPD1, THUMPD3, TIA1, TIAL1, TIGAR, TIMM10B, TIMM13, TIMM17A, TIMM21, TIMM23, TIMM44, TIMM50, TIMM8A, TIMM8B, TIPRL, TKT, TLE3, TLN1, TM9SF2, TM9SF3, TM9SF4, TMCO1, TMED1, TMED10, TMED2, TMED3, TMED8, TMED9, TMEM109, TMEM126A, TMEM161A, TMEM165, TMEM205, TMEM214, TMEM245, TMEM258, TMEM33, TMEM43, TMEM70, TMEM97, TMOD3, TMPO, TMUB1, TMX1, TMX2, TMX3, TNFAIP8, TNPO1, TNPO3, TOE1, TOMM20, TOMM22, TOMM34, TOMM40, TOMM6, TOMM70, TOP1, TOP2A, TOR1A, TOR1AIP1, TP53BP1, TP53RK, TPD52, TPD52L2, TPI1, TPM1, TPM3, TPM4, TPP1, TPP2, TPR, TRA2A, TRA2B, TRABD, TRAM1, TRAP1, TRAPPC1, TRAPPC3, TRAPPC4, TRAPPC5, TRIM21, TRIM25, TRIM28, TRIM33, TRIM56, TRIP11, TRIP13, TRMT1, TRMT10C, TRMT112, TRMT5, TRMT6, TRNT1, TRRAP, TRUB1, TSEN15, TSEN34, TSFM, TSG101, TSLIG3B, TSN, TSNAX, TSPAN7, TSR1, TSTD1, TTC1, TTC19, TTC33, TTC4, TTC5, TTC9C, TTI1, TTLL12, TUBAL3, TUBB, TUBB4A, TUBE1, TUBGCP2, TUBGCP3, TUBGCP4, TUFM, TUT1, TWF2, TXLNA, TXLNG, TXN, TXNDC17, TXNDC5, TXNL1, TXNRD1, TYMS, U2AF1, U2AF2, U2SURP, UAP1, UBA1, UBA2, UBA3, UBA5, UBA6, UBAC2, UBAP2L, UBE2G1, UBE2K, UBE2L3, UBE2L6, UBE2M, UBE2O, UBE2R2, UBE2S, UBE2V1, UBE2V2, UBE3A, UBE4A, UBE4B, UBL4A, UBL5, UBQLN1, UBR1, UBR4, UBR5, UBXN1, UBXN4, UBXN7, UCHL3, UCHL5, UFD1, UFL1, UGDH, UGGT1, UHRF1, UMPS, UNC13D, UNC45A, UPF1, UPF3B, UQCRC1, UQCRC2, UQCRQ, URB1, URB2, UROD, USE1, USO1, USP10, USP11, USP14, USP15, USP19, USP20, USP24, USP39, USP47, USP5, USP7, USP8, USP9X, UTP20, UTP25, UTP4, VAMP2, VAMP3, VARS1, VASP, VAT1, VAV1, VBP1, VCL, VCP, VDAC1, VDAC2, VIM, VMA21, VMP1, VPS11, VPS13C, VPS16, VPS18, VPS25, VPS26A, VPS26B, VPS28, VPS29, VPS33A, VPS33B, VPS35, VPS36, VPS39, VPS4B, VPS50, VPS51, VPS52, VRK1, VTA1, VTI1A, VWA8, WARS1, WARS2, WASF2, WASHC4, WASHC5, WBP2, WDCP, WDHD1, WDR1, WDR11, WDR18, WDR36, WDR4, WDR44, WDR6, WDR77, WDR82, WIPI2, WNK1, WRNIP1, XAB2, XPNPEP1, XPO1, XPO5, XPO6, XPO7, XPOT, XRCC1, XRCC5, XRCC6, XRN1, XRN2, XTBD1, YARS1, YARS2, YBX1, YBX3, YIF1A, YIF1B, YIPF5, YKT6, YLPM1, YME1L1, YPEL5, YRDC, YWHAB, YWHAE, YWHAG, YWHAH, YWHAQ, YWHAZ, ZAP70, ZC3H11A, ZC3H14, ZC3H15, ZC3H18, ZC3HAV1, ZDHHC5, ZFHX3, ZMPSTE24, ZMYM2, ZNF207, ZNF598, ZNF622, ZNRD2, ZPR1, ZW10, ZZEF1
Column: NIHMS2076693-supplement-5.xlsx-Mass_Spectrometry_Analysis-Table_S4_Mass_spectrometry_analysis_Related_to_Figure_S8

Paper: PMC12094083
